Paper: PMC8967185
Source: Rummagene, which extracts columns of genes from supplementary tables. Genes are given as human symbols even where the study used another organism, and not in the table's order.

Column: main.nxml--Antigen
Caption: several different proteins using LIPS and ELISA and subsequently confirmed 16 of these autoantigens (**Table 1**)  Orthogonal validation of autoantibody reactivities identified in SLE patientsVEGF-BIFN-α17IFN-α8FASEPYCCSPG5IL-6PD-L2IL-4CCL8IL-33IL-18RβIL-16LILRB4ACVR2BIER3IFNL2NGFRRGMBCD44RAET1E
Genes (15): ACVR2B CCL8 CD44 CSPG5 EPYC FAS IER3 IFNL2 IL4 IL6 LILRB4 NGFR PDCD1LG2 RAET1E RGMB

Column: mmc3.xlsx-table_S4-Protein
Caption: across 64 different proteins. A full list of ROC inputs can be found in **Table S4**  Table S4: List of ROC inputs related to STAR Methods (ROC analysis of REAP score performance)
Genes (63): ACKR1 ACVR2B AZGP1 BAMBI BPIFA2 C1QB C6 CCL15 CCL16 CD38 CD44 CNPY3 CNPY4 CSF2 CSF3 CSPG5 CST5 CXCL1 CXCL13 CXCL16 CXCL3 CXCL9 EPO EPYC FAS FCMR FLT3LG GPHB5 HCRTR2 IER3 IFNA17 IFNA8 IFNL2 IFNW1 IL13 IL16 IL18RAP IL1A IL1B IL22 IL33 IL4 IL6 IL9 LEP LILRA4 LILRB4 NGFR NINJ1 NTRK3 PDCD1LG2 PIGR PNLIP PPBP RAET1E SLC2A12 SPN TGFA TNFRSF10D TNFRSF9 TREML1 TSLP VEGFB
